Paper: PMC9886283 (part 192 of 238)
Gene lists read by software from the paper's tables and supplementary files (Rummagene). Names were converted to human gene symbols, whatever the organism studied; row order is not kept.

Column: Table1.XLSX-target_module_dn_symbol-Unnamed_149
Caption: Click here for additional data file
Genes (2482): A2M AACS AADAC AAK1 AAMDC AAMP AAR2 AATF ABCA3 ABCC2 ABCC6 ABCF1 ABCF3 ABHD10 ABHD14A ABHD4 ABI2 ABLIM1 ACACA ACAD10 ACADVL ACAT1 ACAT2 ACD ACE ACKR3 ACLY ACOT8 ACOT9 ACOX2 ACSL1 ACSL3 ACTB ACTL6B ACTMAP ACTN1 ACTR6 ACVRL1 ACYP1 ADAM10 ADAM8 ADAM9 ADAMTS1 ADAMTS2 ADCY6 ADCY7 ADD1 ADGRA2 ADGRB2 ADGRB3 ADGRG2 ADH1A ADH5 ADI1 ADIPOQ ADTRP AFG3L2 AGAP1 AGAP2 AGO2 AGPAT1 AGPAT4 AGPAT5 AGPS AHCY AHNAK AHNAK2 AHSA1 AIDA AIF1 AIMP1 AIMP2 AK2 AKAP17A AKAP7 AKR1B1 AKR1B10 AKR7A2 AKR7A3 AKT1 ALAS1 ALDH18A1 ALDH1B1 ALDH2 ALDH4A1 ALDH6A1 ALDH7A1 ALDH9A1 ALDOA ALG6 ALOX5 ALOXE3 AMD1 AMOT AMPD1 ANAPC1 ANAPC10 ANGEL1 ANGEL2 ANKEF1 ANKH ANKMY1 ANKRD2 ANO10 ANP32B ANP32E ANXA5 AP1G1 AP1M2 AP1S1 AP2M1 AP2S1 AP3S1 AP5Z1 APBB1 APBB1IP APOE APOO APPBP2 APRT AQP3 ARAP2 ARB2A AREL1 ARF1 ARF5 ARFIP2 ARHGAP10 ARHGAP11A ARHGAP26 ARHGAP5 ARHGDIA ARHGEF6 ARHGEF7 ARL1 ARL4A ARL4C ARL4D ARL6IP1 ARMC8 ARMCX4 ARMH3 ARNT2 ARPC3 ARPC5 ARPC5L ARPP19 ARSD ART4 ASB13 ASCC3 ASCL1 ASH2L ASIC3 ASNSD1 ASPM ASPN ASRGL1 ASXL2 ATF1 ATF3 ATF5 ATF6 ATF7IP ATG2B ATG4B ATG7 ATIC ATMIN ATOX1 ATP10D ATP13A1 ATP1A1 ATP1B1 ATP2B2 ATP5F1A ATP5F1B ATP5MC1 ATP5MC2 ATP5MC3 ATP5MF ATP5MG ATP5PD ATP5PO ATP6AP2 ATP6V0B ATP6V0E1 ATP6V1B2 ATP6V1D ATP6V1E1 ATP6V1G1 ATP6V1H ATP7A ATP8B2 ATRNL1 AURKA AURKAIP1 B3GAT1 B3GAT3 B4GALT5 B4GAT1 B9D1 BAG6 BANF1 BAZ1B BCAS1 BCL10 BCL2L11 BCL2L2 BCL7A BCL7C BCLAF1 BCS1L BDH1 BDH2 BEAN1 BECN1 BEGAIN BEST1 BET1 BET1L BEX3 BHLHE41 BICRA BID BIN1 BIRC5 BLCAP BLK BLVRA BMP5 BMPR2 BMX BNIP3L BOP1 BORA BPHL BRAF BRCA1 BRD3 BSN BTBD1 BTBD8 BTN3A1 BUB1 BUB3 BUD23 BZW1 C11orf68 C14orf132 C1S C1orf159 C1orf35 C1orf50 C21orf91 C3 C3orf18 CA12 CA6 CAB39L CACNA1C CACNA1I CACNB3 CACNG3 CADM1 CADM3 CALB1 CALM3 CAMKV CAMP CAMSAP2 CAND2 CANT1 CAP1 CAPN2 CAPNS1 CAPRIN1 CAPZA1 CAPZA2 CARD10 CARM1 CARTPT CASC3 CASKIN2 CASP1 CASP5 CASP7 CASP9 CASQ1 CAV2 CBFA2T2 CBL CBLN1 CBR4 CBX3 CCDC134 CCDC170 CCDC181 CCDC186 CCDC25 CCDC59 CCDC69 CCDC86 CCDC90B CCDC91 CCHCR1 CCL19 CCL5 CCN1 CCN2 CCNB1IP1 CCNB2 CCND1 CCND3 CCNF CCNL2 CCP110 CCR5 CCRL2 CCT3 CCT4 CCT8 CD14 CD151 CD163 CD180 CD1A CD1C CD2AP CD320 CD37 CD4 CD44 CD5 CD59 CD81 CD82 CD9 CD93 CDA CDC123 CDC14B CDC20 CDC23 CDC25A CDC34 CDC42BPA CDC6 CDCA4 CDCA8 CDH1 CDH10 CDH16 CDH2 CDH20 CDHR1 CDIP1 CDK1 CDK2 CDK2AP1 CDK2AP2 CDK4 CDK7 CDKAL1 CDKN1B CDKN2B CDKN2D CDV3 CEACAM1 CEBPB CELF1 CELSR3 CEMIP2 CENPC CENPF CENPM CENPO CEP135 CEP152 CEP162 CEP164 CEP350 CEP55 CFAP410 CFDP1 CHD1 CHD3 CHD4 CHEK2 CHERP CHKB CHM CHML CHMP2B CHMP4A CHMP7 CHORDC1 CHPT1 CHRDL1 CHRNB1 CHST8 CHSY1 CIAO3 CITED1 CKB CKMT2 CKS1B CKS2 CLCC1 CLCN6 CLCN7 CLDN8 CLEC10A CLEC1A CLEC3B CLEC5A CLIC5 CLK4 CLN5 CLN8 CLPB CLPP CLPTM1 CLTA CLTB CLTC CLTCL1 CLUL1 CMTM6 CMTR1 CNIH4 CNNM3 CNOT1 CNOT4 CNOT6 CNOT7 CNOT8 CNOT9 CNP CNR2 COASY COG2 COL13A1 COL15A1 COL4A4 COL4A5 COL9A1 COL9A2 COLEC12 COMMD4 COPB1 COQ2 COQ3 COQ4 COQ7 COTL1 COX6B1 COX6C COX7A1 COX8A CPA3 CPD CPE CPEB3 CPED1 CPLX2 CPNE1 CPNE7 CPSF1 CPSF4 CRB1 CREB1 CRHR1 CRK CRLF1 CRLF3 CRTAP CRYBG2 CSF2RA CSGALNACT2 CSNK1A1 CSNK1E CSRNP2 CSRP1 CSTB CSTF2 CTBP1 CTBS CTCF CTDSPL CTNND2 CTNS CTSC CTSE CTSK CTSL CUEDC2 CUL9 CXCL3 CXCL5 CXCR2 CYB5R4 CYC1 CYCS CYP11A1 CYP2D6 CYP2E1 CYTIP DAD1 DAG1 DALRD3 DARS2 DBF4 DBF4B DCAF10 DCAF15 DCAF16 DCK DCP1A DCTN2 DCTN3 DCTN5 DCTN6 DDAH1 DDI2 DDX1 DDX10 DDX18 DDX23 DDX31 DDX39A DDX41 DDX42 DDX46 DDX5 DDX50 DDX54 DECR1 DEK DENND1A DENND1B DENND5A DENND6B DENR DERA DESI1 DESI2 DGAT1 DGCR8 DGKG DHCR24 DHRS3 DHX15 DHX57 DIPK1A DIPK2B DKK1 DKK2 DLAT DLC1 DLD DLGAP1 DLGAP5 DLL3 DMAC2 DNA2 DNAH6 DNAI4 DNAI7 DNAJC10 DNAJC11 DNAJC16 DNAJC17 DNAJC28 DNAJC4 DNAJC7 DNAJC9 DNASE1 DNM1 DNM1L DNMBP DNMT3A DNTTIP2 DOC2A DOK3 DOK4 DPEP2 DPM2 DRAM1 DRC11 DSE DSG1 DSG2 DSN1 DTX3 DTYMK DUSP11 DUSP14 DUSP4 DXO DYNC1I2 DYNLL1 DYNLT1 DYRK1A DYRK4 E2F3 E2F8 E4F1 EAPP EBNA1BP2 EBP ECH1 ECHDC1 ECHDC3 ECHS1 ECI1 ECI2 ECM2 EDEM2 EDEM3 EDF1 EDNRA EEF1A1 EEF1B2 EEF1D EEF2 EEIG1 EFCAB11 EFR3B EFS EGFL7 EGFR EGLN3 EGR4 EHBP1L1 EIF1 EIF1AX EIF1B EIF3B EIF3H EIF3I EIF3J EIF4A1 EIF4B EIF4G2 EIF4H EIF5 ELAC2 ELK3 ELL ELN ELOVL5 EMC6 EMC8 EMC9 EMCN EMP3 ENDOG ENO1 ENO3 ENOPH1 ENOSF1 ENPP1 ENTR1 ENTREP1 EP400 EPB41L4A EPHA2 EPM2A EPN3 EPRS1 EPS15L1 EPS8 EPS8L1 ERC1 ERCC8 ERH ERI2 ERICH1 ERMAP ERO1B ERP29 ESD ESM1 ESRP1 ESRP2 ESRRG ETAA1 ETF1 ETFB ETV3 EVL EXOC2 EXOC7 EXOSC2 EXOSC4 EXOSC7 EXOSC8 EXT1 EXT2 EYA3 EZH2 F12 F3 FABP5 FAHD2A FAIM FAM110B FAM111A FAM114A1 FAM117A FAM149A FAM163A FAM168A FAM50A FAM8A1 FANCE FARS2 FAS FASTKD1 FAT2 FAU FBL FBN2 FBXL15 FBXL6 FBXL7 FBXO2 FBXO28 FBXO46 FBXO5 FBXW4 FCER1G FCHO1 FCMR FDFT1 FER FERMT2 FEZF2 FFAR3 FGF1 FGF7 FGFR3 FH FIBP FIRRM FKBP11 FKBP1A FKBP1B FKBP3 FKBP4 FKBP5 FKBPL FLT3 FLT4 FLVCR2 FMO1 FMO5 FMR1 FOSL1 FOXD2 FOXJ3 FOXK2 FOXRED2 FRS2 FSCN1 FTL FTSJ3 FURIN FUT1 FXR2 FYCO1 FZR1 G3BP1 GAB2 GABARAPL2 GABRA4 GABRB1 GAGE1 GAL GAL3ST4 GALNT3 GALNT7 GAN GAREM1 GART GAS2L1 GAS6 GATD3 GBX2 GCDH GCH1 GCLM GCN1 GCNT1 GDAP1L1 GDE1 GDF15 GDI1 GDI2 GEMIN4 GFI1 GFOD1 GFRA2 GFUS GGCX GINS1 GINS3 GINS4 GJA1 GJA5 GJC2 GLI1 GLRX GLRX3 GLRX5 GLS2 GLTP GLUD1 GLYR1 GMDS GMFB GMPPA GMPR2 GNA13 GNAI2 GNAO1 GNAS GNB1L GNB5 GNG12 GNG5 GNL3 GNPDA1 GNRH1 GOLGA2 GOLGA4 GOLGA5 GOLGA7 GOLGA8H GOLT1B GOSR2 GOT1 GOT2 GPAA1 GPATCH8 GPD1L GPN1 GPN3 GPR132 GPR176 GPR3 GPR39 GPR63 GPR87 GPRASP3 GPX7 GRAMD1B GRAP GRB10 GRB7 GREM1 GRIK1 GRIK4 GRK3 GRK4 GRM3 GRSF1 GSPT1 GSR GSS GSTK1 GSTM3 GSTM4 GSTP1 GSTT2 GSTZ1 GTF2E1 GTPBP8 GTSE1 GULP1 GYG1 GYPC H1-2 H2AC18 H2AX H2AZ1 H2BC11 HACD3 HACL2 HADH HADHA HAPLN1 HARS1 HAT1 HAUS4 HCFC1R1 HCFC2 HCN2 HDAC1 HDAC2 HDAC9 HEATR1 HECA HECTD3 HERC3 HERC5 HERPUD1 HES2 HHEX HIF1AN HIF3A HIGD2A HIRA HJURP HLA-B HLA-DOB HLX HMG20A HMG20B HMGB2 HMGB3 HMGCS1 HMGN1 HMGN2 HMGN4 HMMR HNRNPA2B1 HNRNPAB HNRNPD HNRNPDL HNRNPF HNRNPU HOMER1 HOMER3 HOOK2 HOXA10 HOXA11 HOXA3 HOXA4 HOXA6 HOXB7 HOXC5 HOXC6 HOXD3 HPCA HPD HPGD HPR HPRT1 HPS1 HPS4 HPS5 HPSE2 HR HRAS HRH3 HRK HSBP1 HSD17B11 HSD17B7 HSDL2 HSP90AA1 HSPA8 HSPA9 HSPB1 HSPB3 HSPBP1 HSPG2 HSPH1 HTATSF1 HTR1E HYI IARS1 IBTK ICAM5 ICMT ID1 IDH3G IER5 IFI16 IFITM2 IFNGR1 IFT122 IFT140 IGF2R IGSF6 IKZF2 IKZF3 IL11RA IL13RA1 IL15RA IL17RB IL18RAP IL1A IL1RAP IL20RA IL22RA1 IL2RA IL2RB IL2RG IL6ST ILK IMPA2 IMPDH2 ING3 ING4 INKA2 INPP4A INPP5E IPO5 IPO8 IPO9 IQCB1 IQGAP1 IQSEC3 IRAK1 ISOC2 ITGA1 ITGA5 ITGAM ITGAX ITGB1BP1 ITGB1BP2 ITGB3BP ITGB5 ITPA ITPR1 JADE1 JAK1 JAK2 JAK3 JAM3 JMJD6 KALRN KANK2 KANSL1L KAT2A KAT6A KATNIP KAZALD1 KAZN KCNAB1 KCNAB3 KCNC4 KCND1 KCND2 KCND3 KCNH2 KCNIP2 KCNJ9 KCNK10 KCNMB2 KCNMB4 KCNN1 KCNN4 KCNV1 KCTD15 KDELR1 KDELR2 KDM1A KDM2A KDM4C KDM5C KDM7A KDSR KHDC4 KHDRBS1 KHDRBS2 KIAA0319 KIAA0319L KIAA0586 KIF11 KIF15 KIF18A KIF20B KIF23 KIF2C KIFBP KIRREL1 KLC2 KLF10 KLF12 KLF2 KLF3 KLF8 KLHDC4 KLHDC8A KLHL2 KLHL24 KLHL29 KLK1 KLRG1 KMT2B KMT5A KNL1 KNOP1 KPNA2 KRT1 KRT10 KRT18 KRT19 KRT75 KRT76 KRT9 KYAT1 LAG3 LAMB2 LAMB4 LAMC3 LAMP1 LAMP3 LARP1 LARP6 LARS2 LATS1 LAX1 LDAH LEF1 LETMD1 LGALS1 LGALS3 LGALS4 LIFR LILRA5 LIN7A LIN7B LIN7C LLGL2 LMAN2 LMNA LMNB1 LMNB2 LMO3 LMO7 LNPEP LOX LPAR2 LPGAT1 LRBA LRIF1 LRIG1 LRP10 LRP1B LRPAP1 LRRC20 LRRC47 LRRC49 LSM1 LSM14B LSM3 LSM5 LSS LTA4H LTN1 LY9 LYL1 LZTFL1 LZTR1 MACF1 MACROD1 MAD2L1 MAG MAGED1 MAGOHB MAK MAK16 MALL MAN1A2 MAN1B1 MAP2 MAP2K3 MAP3K4 MAP3K6 MAP4 MAPK6 MAPK8IP1 MAPK8IP2 MAPK9 MAPKAP1 MAPKAPK2 MAPKBP1 MAPRE1 MAPRE3 MARCKS MARK1 MARK4 MAT2A MAT2B MATR3 MAU2 MBNL1 MBTD1 MC4R MCAT MCFD2 MCM10 MCM2 MCM3 MCM7 MCMBP MCPH1 MCTS1 MDH2 MDM4 MDN1 MEAK7 MECOM MECR MED13L MED15 MED17 MED7 MED8 MEGF8 MEIS2 MEPCE MET METAP1 METRN METTL13 METTL17 METTL22 METTL25B MFAP2 MFAP3 MFHAS1 MFN2 MFSD1 MFSD6 MGAT2 MGAT3 MGLL MGMT MIA3 MICALL1 MID1IP1 MIER2 MIF MINAR1 MINK1 MIOS MIS18A MKI67 MKNK1 MKNK2 MKRN1 MKRN2 MLEC MLST8 MLX MMACHC MMP19 MMP2 MMP24 MOAP1 MOB3B MORC3 MPC2 MPDU1 MPG MPHOSPH9 MPP2 MPPE1 MPPED1 MPRIP MPZL1 MRAS MRM3 MRPL17 MRPL18 MRPL20 MRPL23 MRPL24 MRPL3 MRPL34 MRPL35 MRPL39 MRPL4 MRPL42 MRPL46 MRPL49 MRPL57 MRPS15 MRPS16 MRPS28 MRPS33 MRPS35 MRPS7 MSL1 MSMO1 MSN MTA1 MTCH2 MTERF3 MTFR1 MTHFD1 MTHFS MTM1 MTMR11 MTMR12 MTMR14 MTMR2 MTMR4 MTMR9 MTO1 MTPAP MTRR MTSS2 MTX2 MUC1 MUC5B MUL1 MVK MXRA5 MXRA7 MYBL2 MYC MYCT1 MYDGF MYF5 MYL12A MYL9 MYLIP MYLK3 MYO1C MYO1D MYO6 MYOZ1 MZT2A N4BP2L1 N4BP3 NAA15 NAA50 NAB1 NAB2 NACC2 NADSYN1 NAGA NAGLU NALF2 NAMPT NAPA NAT10 NBAS NBN NBR1 NCAM1 NCAPH NCBP1 NCF4 NCOA4 NCOA6 NCOR2 NCR3 NDC1 NDRG1 NDUFA3 NDUFA8 NDUFB1 NDUFB11 NDUFB4 NDUFB6 NDUFB7 NDUFC1 NDUFS7 NEB NECAB2 NECTIN1 NEK1 NEK11 NEK2 NEK7 NELFB NENF NET1 NEU1 NEU3 NEURL1 NF2 NFE2L2 NFE2L3 NFIX NFYC NGFR NGRN NHEJ1 NHERF1 NHERF2 NHLH1 NIBAN1 NIP7 NIPA2 NIPAL2 NIPSNAP1 NIT1 NIT2 NMB NME4 NMI NOC2L NOCT NOL11 NOL6 NOLC1 NOP16 NOTCH2 NPEPPS NPRL2 NR1H3 NRAS NRBF2 NRDC NRDE2 NRG1 NRIP1 NRL NRN1 NRSN2 NRXN1 NSA2 NSD3 NSL1 NSUN5 NT5E NTAN1 NTAQ1 NTM NTRK2 NUBPL NUDT11 NUMB NUP107 NUP153 NUP37 NUP42 NUP43 NUP54 NUP58 NUP62 NUP85 NUP88 NUP93 NVL NXPH3 ODF2 OGDH OGFOD1 OGFOD2 OLA1 OLFML1 OLFML2B OPLAH OR10H3 ORAI3 ORC2 ORC6 ORMDL2 OS9 OSBP2 OSBPL10 OSER1 OSGIN2 OSTF1 OTULINL OXA1L OXSR1 OXTR P2RX4 P4HA2 PABPC1 PACSIN3 PAFAH1B3 PAICS PAK3 PANK3 PAPSS2 PARK7 PARL PARM1 PARP2 PARP3 PATJ PAWR PAX3 PBX2 PCBD1 PCBP3 PCBP4 PCDH1 PCDH12 PCDH7 PCDH9 PCDHA9 PCDHB11 PCDHB6 PCDHGC3 PCF11 PCIF1 PCLAF PCMT1 PCNA PCNP PCNT PCNX1 PCSK1N PCSK7 PCYT1A PCYT1B PCYT2 PDE6D PDGFB PDHB PDHX PDIA6 PDK1 PDLIM1 PDLIM2 PDS5A PDSS1 PDXK PEA15 PES1 PEX13 PEX5L PFDN4 PFDN5 PFKFB2 PFKP PGAM1 PGAP1 PGF PGGHG PGK1 PGRMC1 PHC2 PHF10 PHF24 PHKA2 PHKB PHKG2 PHLPP2 PIGC PIGP PIGQ PIGT PIK3C2B PIK3C2G PIK3C3 PIK3CB PIK3CG PIK3IP1 PIK3R4 PIN1 PIP5K1C PIR PITPNB PITRM1 PKM PLA2G15 PLA2G4A PLA2G6 PLAAT1 PLCG1 PLCL1 PLD2 PLEK PLEKHA2 PLEKHA5 PLEKHM1 PLGRKT PLIN2 PLK1 PLK2 PLOD1 PLPBP PLPPR2 PLPPR4 PLVAP PLXNA2 PLXNB2 PMPCB PNN PNO1 PNOC PNP PNPLA2 PNPLA3 POLA2 POLD2 POLDIP2 POLE POLE2 POLR1D POLR2F POLR2G POLR2H POLR2I POLR2L POMP PON2 POP4 POP5 POPDC2 POU3F3 PPA1 PPAT PPIA PPIB PPIE PPIF PPM1G PPP1CC PPP1R12A PPP1R14B PPP1R8 PPP2R2A PPP2R2B PPP2R5A PPP3CA PPP3CB PPP3R1 PRAF2 PRAMEF10 PRC1 PRDM2 PRDM5 PRDX1 PRDX3 PRELID3B PREP PRIM2 PRKAA1 PRKACA PRKAG1 PRKAG2 PRKCD PRKCG PRKCSH PRKDC PRKG1 PRKN PRMT1 PRMT2IP PRMT3 PROCR PRORP PRPF19 PRPF3 PRPF39 PRPF4 PRPH2 PRPS1 PRPSAP1 PRR14 PRR7 PRUNE2 PRX PSAT1 PSD PSIP1 PSMA3 PSMA4 PSMA5 PSMA6 PSMA7 PSMB4 PSMB5 PSMB8 PSMC3 PSMC6 PSMD12 PSMD14 PSMD3 PSMD4 PSMD8 PSMD9 PSME3IP1 PSMG1 PSORS1C2 PSPH PSRC1 PSTPIP1 PSTPIP2 PTGER3 PTGIR PTK2 PTMA PTP4A2 PTPA PTPN11 PTPN12 PTPN21 PTPRE PTPRH PTPRK PTPRM PTPRU PTTG1 PUF60 PURA PUS1 PWP1 PXMP2 PYCR1 R3HCC1 R3HCC1L R3HDM2 RAB11A RAB11FIP2 RAB1B RAB20 RAB23 RABAC1 RABGGTA RABGGTB RACGAP1 RACK1 RAD23A RAD23B RAD50 RAD51 RAD51AP1 RAE1 RALB RALY RAMP2 RAN RANBP10 RANGAP1 RAPGEF3 RASGRP3 RASL11B RASL12 RASSF4 RASSF8 RBBP4 RBBP5 RBBP8 RBKS RBM12B RBM14 RBM15 RBM23 RBM25 RBM8A RBMX RCN2 RDH11 RECQL5 RERGL RETREG3 REX1BD REXO4 RFC1 RFC2 RFC4 RFK RFNG RFPL2 RFX5 RFXANK RGCC RGS1 RGS10 RGS4 RGS9 RHBDL1 RHEB RHOA RHOC RHOD RHOH RHOT2 RIBC2 RIC3 RIGI RIMS3 RIPK1 RIPOR1 RIT1 RITA1 RLIG1 RLN2 RMDN1 RMND1 RNASE1 RNASEH2A RNF115 RNF125 RNF139 RNF187 RNF24 RNF25 RNF39 RNF4 RNF41 RNMT RNPS1 RO60 ROBO4 ROR1 ROR2 RP2 RPA1 RPA2 RPA3 RPAP2 RPGR RPIA RPL10 RPL10A RPL13 RPL19 RPL22 RPL23A RPL28 RPL29 RPL30 RPL31 RPL34 RPL35A RPL37A RPL5 RPL6 RPL8 RPLP0 RPLP1 RPP30 RPRD2 RPS12 RPS13 RPS14 RPS19 RPS2 RPS25 RPS27A RPS27L RPS29 RPS3A RPS4X RPS6KA2 RPS8 RPS9 RPUSD2 RRAGC RRM2 RRN3 RRP15 RRP1B RSPH14 RSRC1 RTL8C RTN1 RTN2 RTRAF RUBCN RUFY1 RUNDC3A RUNX2 RUSC1 RUVBL2 RXYLT1 RYR1 S100A13 S100A6 S100A8 S100A9 S100P S1PR5 SAC3D1 SACS SAE1 SAMD4A SARDH SASH3 SAV1 SBSPON SCAF8 SCAND1 SCARA3 SCARB1 SCCPDH SCD SCGB1D2 SCGN SCMH1 SCML2 SCN3A SCN4A SCN7A SCNM1 SCNN1D SCRG1 SCRIB SDC1 SDF4 SDHA SDHAF3 SDHB SDHC SEC11A SEC13 SEC14L5 SEC23A SEC23IP SEC24A SEC61A1 SECISBP2L SEH1L SEMA3B SEMA4A SEMA4D SERBP1 SERF2 SERINC1 SERPINB1 SERPINB4 SERPING1 SERTAD3 SESN1 SETD3 SETD6 SEZ6L SF3A1 SF3A3 SF3B1 SF3B2 SF3B3 SFPQ SFT2D2 SFXN1 SFXN3 SGCB SH2D3A SH3BP4 SH3TC2 SHB SHCBP1 SHLD2 SHOC2 SHQ1 SIGLEC7 SIRPA SIRT2 SIRT4 SIRT6 SIRT7 SIT1 SIVA1 SIX1 SKI SKIC2 SKIC8 SKP1 SLC12A6 SLC12A9 SLC13A3 SLC14A1 SLC15A3 SLC1A5 SLC20A1 SLC22A3 SLC25A1 SLC25A12 SLC25A13 SLC25A14 SLC25A15 SLC25A20 SLC25A37 SLC25A38 SLC25A4 SLC25A46 SLC26A4 SLC28A3 SLC2A5 SLC35A2 SLC35B1 SLC35E2B SLC3A2 SLC43A3 SLC49A3 SLC50A1 SLC52A2 SLC5A1 SLC67A2 SLC6A15 SLC6A16 SLC6A8 SLC6A9 SLC7A1 SLC7A5 SLC9A2 SLC9A8 SLCO1A2 SLCO2A1 SLCO2B1 SLCO3A1 SLIRP SLIT3 SLK SLPI SMAD2 SMAD5 SMAD7 SMARCA4 SMARCC1 SMARCD2 SMARCE1 SMC2 SMG8 SMIM8 SMS SMTN SMURF2 SNAP29 SNAPC1 SNAPC5 SNCAIP SND1 SNIP1 SNPH SNRNP25 SNRPB SNRPC SNRPD1 SNRPD3 SNRPE SNRPF SNRPN SNW1 SNX11 SNX17 SNX24 SNX27 SNX3 SNX4 SNX6 SNX7 SOCS2 SOD2 SORCS3 SOS2 SOX18 SOX21 SOX3 SOX4 SP1 SP3 SPAG5 SPATA20 SPATS2L SPCS1 SPDEF SPG21 SPI1 SPINT1 SPOCK3 SPOP SPRY1 SPSB3 SPTAN1 SPTLC2 SRBD1 SRGAP2 SRGAP3 SRP54 SRP72 SRP9 SRPRA SRPRB SRR SRRM1 SRRT SRSF1 SRSF10 SRSF3 SRSF7 SSBP3 SSR1 SSR4 SSRP1 ST3GAL4 ST3GAL6 ST7 ST8SIA3 ST8SIA5 STAC STAM STAM2 STAMBP STK16 STK24 STK25 STK39 STK4 STMN1 STMN4 STOML2 STON1 STRADA STUB1 STUM STX12 STXBP5L STYK1 SUB1 SUCLG2 SUGP1 SULT1A2 SULT2B1 SUN2 SUPT20H SUZ12 SVIL SYBU SYNCRIP SYNDIG1 SYNE1 SYNGR1 SYNM SYNPO SYPL1 SYT5 TAB2 TACC3 TADA3 TAF1A TAF6L TAGLN2 TALDO1 TANC2 TAOK3 TAPBP TARBP1 TAS2R16 TASOR TBC1D19 TBC1D22A TBC1D4 TBC1D5 TBC1D8 TBCD TBL1X TBL3 TBPL1 TCERG1 TCF4 TCF7L1 TCF7L2 TCFL5 TCL1A TCOF1 TCP1 TCP11L1 TCTA TECR TEFM TELO2 TENT4A TERF2IP TESC TESK1 TEX10 TFAP2A TFDP1 TFG TGFB1I1 TGFB3 TGFBI THAP11 THAP12 THAP3 THNSL2 THOC6 THOC7 THYN1 TIA1 TIAL1 TIE1 TIMELESS TIMM9 TIMP4 TIPARP TIPIN TJP1 TLN2 TM4SF5 TM9SF2 TM9SF3 TMA16 TMBIM1 TMBIM4 TMBIM6 TMCO1 TMCO6 TMED10 TMED9 TMEM106C TMEM11 TMEM147 TMEM160 TMEM176B TMEM204 TMEM208 TMEM222 TMEM223 TMEM259 TMEM35A TMEM59L TMEM94 TMEM97 TMPO TMX1 TNFAIP8 TNFRSF10B TNFRSF17 TNFRSF1A TNFSF12 TNFSF15 TNIP1 TNNI2 TNNI3 TNPO3 TNS1 TOB1 TOE1 TOMM34 TOMM70 TOP1 TOP2A TOP2B TOP3B TOPORS TOR1A TOX TP53BP2 TPCN1 TPD52L1 TPI1 TPM1 TPPP TPR TPX2 TRA2B TRABD TRAF3 TRAF5 TRAFD1 TRAM2 TRAPPC10 TRAPPC11 TRAPPC12 TRAPPC2 TRAPPC3 TRAPPC4 TRAPPC6A TREM2 TREX2 TRIB1 TRIB3 TRIM15 TRIM2 TRIM28 TRIM3 TRIM31 TRIM45 TRIM46 TRIM5 TRIM52 TRIM9 TRIP11 TRIP6 TRMT112 TRMT13 TROAP TRPC4 TRPC6 TRPM2 TSC1 TSEN2 TSEN34 TSFM TSKU TSPAN3 TSPAN4 TSPO TSPYL4 TSR3 TTC13 TTC31 TTLL1 TTYH1 TUBA1B TUBB TUBB4B TUBB6 TUBGCP4 TUFM TUFT1 TUG1 TULP3 TULP4 TUSC3 TUT4 TXLNA TXN2 TXNDC15 TXNDC9 TXNL4A TXNRD1 TXNRD3 TYMS U2AF2 UAP1 UBA2 UBA52 UBA6 UBAC1 UBE2C UBE2E1 UBE2I UBE2L6 UBE2M UBE2N UBE2Q1 UBE2S UBE2Z UBE3B UBE3C UBE4B UBL5 UBR2 UCHL1 UCK2 UFD1 UGDH UNC5C UNC93B1 UPF3A UQCR10 UQCRC2 UROS USE1 USF2 USP1 USP10 USP22 USP25 USP33 USP49 USP7 UTP20 VAMP1 VAMP4 VANGL1 VAPA VAT1 VCP VDAC1 VDAC3 VEGFA VEGFB VEGFC VGLL4 VHL VIL1 VIM VLDLR VPS26C VPS54 VPS9D1 VRK1 VSIG4 VTI1B WAC WASF1 WASHC4 WASHC5 WBP1L WBP4 WDCP WDR25 WDR41 WDR47 WDR6 WDR62 WDR77 WDTC1 WIPF1 WIPI1 WIZ WNT11 WNT6 WRAP53 WRN XAB2 XBP1 XCL1 XDH XPNPEP2 XPO1 XPO7 XPOT XRCC5 XYLT2 YBX3 YIF1A YKT6 YLPM1 YME1L1 YPEL5 YTHDF2 YWHAE YY1 ZBBX ZBP1 ZBTB1 ZBTB11 ZBTB14 ZBTB3 ZBTB43 ZC2HC1C ZC3H11A ZC3H12A ZC3H7B ZDHHC17 ZDHHC6 ZFAND5 ZFP36 ZFP69B ZKSCAN3 ZKSCAN4 ZMIZ1 ZMPSTE24 ZMYM4 ZMYND8 ZNF112 ZNF124 ZNF140 ZNF180 ZNF197 ZNF211 ZNF215 ZNF250 ZNF263 ZNF280D ZNF281 ZNF302 ZNF34 ZNF343 ZNF35 ZNF385D ZNF394 ZNF423 ZNF426 ZNF440 ZNF442 ZNF444 ZNF468 ZNF484 ZNF544 ZNF550 ZNF576 ZNF586 ZNF606 ZNF609 ZNF614 ZNF638 ZNF654 ZNF667 ZNF711 ZNF839 ZNHIT1 ZNHIT3 ZNRD2 ZSCAN5A ZSWIM1 ZSWIM8 ZWINT ZYX ZZZ3
